Gene lists read by software from the paper's tables and supplementary files (Rummagene). Names were converted to human gene symbols, whatever the organism studied; row order is not kept.

Genes (13): AKT1, FLT4, IL4, KDR, MTOR, OCA2, PGF, PIK3CA, PTGS2, RET, RICTOR, TNF, VEGFA
Column: srep41371.nxml--Gene
Caption: meeting a P < 0.1 were selected as candidate for multivariate Cox regression analysis (**Table 3**)  Univariate and multivariate analyses of polymorphisms associated with progression-free survival and cancer-specific survival in patients with metastatic renal cell carcinoma treated with sunitinibP (Univariate)AKT1FLT4IL4KDRMTORPGFPIK3CAPTGS2RETRICTORTNFVEGFA

Paper: PMC5259767
